Paper: PMC12505197
Source: Rummagene, which extracts columns of genes from supplementary tables. Genes are given as human symbols even where the study used another organism, and not in the table's order.

Column: ALZ-21-e70638-s002.docx-0-Gene; ALZ-21-e70638-s002.docx-1-Gene
Genes (5): HMGCR, CETP, NPC1L1, PCSK9, LPL

Column: ALZ-21-e70638-s002.docx-5-Gene; ALZ-21-e70638-s002.docx-12-exposure; ALZ-21-e70638-s002.docx-13-exposure; ALZ-21-e70638-s002.docx-14-Unnamed_0; ALZ-21-e70638-s002.docx-15-exposure; and 7 more
Genes (6): NPC1L1, CETP, PCSK9, ANGPTL4, HMGCR, LPL
